Gene lists read by software from the paper's tables and supplementary files (Rummagene). Names were converted to human gene symbols, whatever the organism studied; row order is not kept.

Genes (17): HIF1A, CTCF, ERG, GATA2, EPAS1, ETS1, TFAP2C, FOXA1, NKX3-1, SP1, KLF5, STAT1, MYC, E2F1, AR, HOXB13, KLF4
Column: v1.xml-Table_1-Factor

Genes (22): ETS1, NFKB2, NKX3-1, TFAP2C, ERG, SP1, STAT1, NFKB1, KLF4, KLF5, E2F1, AR, HOXB13, RELA, FOXA1, CTCF, MYC, TP53, HIF1A, NR3C1, JUN, GATA2
Column: v1.xml-Table_2-TF

Genes (9): HOXB13, GATA2, FOXA1, CTCF, ERG, E2F1, AR, TP53, KLF5
Column: v1.xml-Table_5-TF

Paper: PMC13665174
